Paper: PMC7942957
Source: Rummagene, which extracts columns of genes from supplementary tables. Genes are given as human symbols even where the study used another organism, and not in the table's order.

Column: ott-14-1689.nxml--Gene
Caption: results of which suggested that 25 candidate hub RBPs were significantly associated with OS (**Table 2**)  Cox Regression Analysis for Identification of Hub RBPs in the Training DatasetP valueLowerEZH2RAVER1IFIT1PTBP1TTF2CSTF2PATL1RNASE6PPIHSMAD5MSI2RBM15REPIN1METTL2BMRPS17YBX1DAZAP1FTOSF3A3ADAT3BICC1RPS4Y1LARP6DDX3YPOLR2J2
Genes (25): ADAT3, PTBP1, CSTF2, RAVER1, PPIH, TTF2, SF3A3, REPIN1, PATL1, IFIT1, DAZAP1, RNASE6, MSI2, SMAD5, BICC1, RBM15, LARP6, METTL2B, FTO, MRPS17, EZH2, POLR2J2, DDX3Y, YBX1, RPS4Y1
